Paper: PMC11515425
Source: Rummagene, which extracts columns of genes from supplementary tables. Genes are given as human symbols even where the study used another organism, and not in the table's order.

Column: 13024_2024_766_MOESM1_ESM.pdf-5-Unnamed_0
Genes (5): GLOD4 PAF1 PSMA3 PSMA4 PSMB1
